Paper: PMC5897275
Gene lists read by software from the paper's tables and supplementary files (Rummagene). Names were converted to human gene symbols, whatever the organism studied; row order is not kept.

Column: 13321_2018_275_MOESM11_ESM.docx-0-T3_1
Caption: NR families can be derived from Protein Data Bank (PDB) [42] as background. For **11**  Additional file 11: Table S9-1. Sequence similarity descriptors based on 5 NR proteins (T3). Table S9-2. Structure similarity descriptors based on 5 NR proteins (T4)
Genes (12): NR1D1, NR1H2, NR1H3, NR1H4, NR1I2, PPARA, PPARD, PPARG, RXRA, RXRB, RXRG, SLC25A5

Column: 13321_2018_275_MOESM11_ESM.docx-1-T4_1
Genes (12): CD4, NR1D1, NR1H2, NR1H3, NR1H4, NR1I2, PPARA, PPARD, PPARG, RXRA, RXRB, RXRG

Column: 13321_2018_275_MOESM6_ESM.docx-0-ID
Caption: 2. Chemical name and smiles files of corresponding scaffolds were listed in Additional file **6**  Additional file 6: Table S5. Chemical name and smiles file of selected scaffold
Genes (19): FAU, HTR1E, PSMD1, RPS13, RPS15, RPS16, RPS17, RPS18, RPS19, RPS20, RPS21, RPS23, RPS24, RPS25, RPS26, RPS27, RPS28, RPS29, RPS5

Column: 13321_2018_275_MOESM9_ESM.docx-0-Symbol
Caption: Training and validation dataset of nuclear receptor and its inhibitors were collected from ONRLDB [3**9**]  Additional file 9: Table S7. Information of crystal structure used for descriptor generation
Genes (30): AR, ESRRA, ESRRB, ESRRG, HNF4A, NR0B2, NR1D1, NR1D2, NR1H2, NR1H3, NR1H4, NR1I2, NR2C2, NR2F1, NR2F2, NR4A1, NR4A2, NR5A1, NR5A2, PPARA, PPARD, PPARG, RARA, RORA, RORC, RXRA, RXRB, RXRG, THRA, VDR

Column: 13321_2018_275_MOESM10_ESM.docx-0-T1; 13321_2018_275_MOESM10_ESM.docx-1-T2; 13321_2018_275_MOESM8_ESM.docx-0-TargetID
Caption: on 5 protein target. Two generalized target descriptors can be found in Additional file **10**  Additional file 10: Table S8-1. Sequence similarity descriptors based on 30 NR proteins (T1). Table S8-2. Structure similarity descriptors based on 30 NR proteins (T2)
Genes (11): NR1D1, NR1H2, NR1H3, NR1H4, NR1I2, PPARA, PPARD, PPARG, RXRA, RXRB, RXRG
